Gene lists read by software from the paper's tables and supplementary files (Rummagene). Names were converted to human gene symbols, whatever the organism studied; row order is not kept.

Genes (710): A2M ABCD3 ACAT2 ACE ACO1 ACTB ACTC1 ACTN1 ACTN4 ACTR2 ACTR3 ADAMTS14 ADGRE5 ADGRF5 ADH1C ADH5 ADIPOQ ADSL AFM AGT AHCY AHSG AK1 AKR1B1 ALAD ALB ALDH1A1 ALDH1L1 ALDH8A1 ALDOA ALDOB ALOX12 AMBP AMY2A AMY2B ANGPTL3 ANKS1B ANPEP ANTXR2 APCDD1 APCS APOA1 APOA2 APOA4 APOA5 APOB APOC4 APOD APOE APOF APOH APOM ARCN1 ARF3 ARF4 ARG1 ARHGAP22 ARHGDIA ARHGEF7 ARMC8 ARMCX4 ARPC1B ARPC2 ARPC3 ARPC5 ARRDC2 ARSG ASAH2 ASL ASS1 ATF6 ATP5F1A ATP5F1B ATP6AP1 ATP6V1B1 AVP AZGP1 B2M B4GALT1 B4GALT3 B4GAT1 BCHE BHMT BIN2 BLMH BLVRB BMP1 BPGM BPI BPIFA2 BTD C1QA C1QB C1QC C1R C1RL C1S C1orf87 C2 C3 C5 C5orf46 C6 C7 C8A C8B C8G C9 CA1 CA2 CA3 CAB39 CALR CALU CAND1 CAP1 CAPN1 CAPN2 CAPZB CARHSP1 CAT CAVIN2 CCDC171 CCDC88C CCT8 CD109 CD14 CD248 CD5L CD9 CD93 CDH1 CDH17 CDH5 CDK16 CDK5RAP2 CENPF CENPN CES3 CFD CFH CFHR1 CFI CFL1 CFP CGREF1 CHGA CHIA CHIT1 CKB CKM CLASP1 CLCNKB CLEC11A CLEC3B CLEC4F CLIC1 CLTC CLU CMBL CNN2 CNTRL COL12A1 COL18A1 COL1A1 COL1A2 COL3A1 COL6A1 COL6A3 COLEC10 COLEC11 COMP CORO1A COTL1 CP CPB2 CPN1 CPN2 CPQ CREG1 CRP CSF1 CSF1R CSK CST3 CST6 CTBS CTSA CTSB CTSC CTSD CTSE CTSS CTSV CTSZ CYCS DARS1 DBI DCN DCPS DDT DIAPH1 DMKN DMP1 DNAH11 DNAJB11 DNASE1 DNPEP DNTT DPEP2 DPP3 DPP4 DPT DSC3 DSPP DSTN DUSP3 ECHDC1 ECM1 EEF1A1 EEF1G EEF2 EFEMP1 EGFR EHD3 EHD4 EIF5A ENO1 ENO3 ENPP1 ENPP2 EPHX2 ERAP1 ESD EXT1 EXT2 EXTL2 F10 F11 F12 F13A1 F13B F2 F5 F7 F9 FABP1 FABP4 FAH FAM20C FAM217A FAP FASN FBLN1 FBP1 FBP2 FBXO5 FCGBP FCGRT FDPS FERMT3 FETUB FGA FGB FGG FGL1 FH FKBP1A FLNA FLT4 FN1 FTCD FTL FUCA1 FYN G6PD GABRB3 GALNT2 GANAB GAPDH GC GCLC GCLM GCNT2 GDA GDI1 GDI2 GGH GLO1 GLOD4 GLRX3 GLTPD2 GLUD1 GM2A GNMT GNPTG GOT1 GP1BA GP5 GP6 GPC3 GPD1 GPI GPLD1 GPX1 GPX3 GPX4 GPX5 GRAP2 GRN GSN GSR GSTA3 GSTM5 GSTO1 GSTP1 GSTZ1 GUCA2B GUCY1A1 H2AZ1 H2BC13 H6PD HABP2 HBE1 HEPH HEXA HFM1 HGD HGFAC HLA-A HLA-C HMCN2 HNRNPU HOXA4 HP HPX HSP90AA1 HSP90AB1 HSP90B1 HSPA4 HSPA5 HSPA8 HYOU1 ICAM1 IDH1 IFI30 IFNAR2 IGF1 IGFALS IGFBP2 IGFBP3 IGFBP4 IGFBP5 IHH IL1R2 IL1RAP IL6ST ILK INHBC INPP1 INPP5D IPO5 IRGQ ISG15 ISLR ISLR2 ISOC1 ITGA2B ITGB1 ITGB2 ITGB3 ITIH1 ITIH2 ITIH3 ITIH4 ITM2B JAG2 JCHAIN KALRN KCNE4 KCTD12 KIAA2012 KIF21A KLKB1 KNG1 KPNB1 KRT1 KRT15 KRT32 KRT72 KRT75 KRT76 KRT78 KRT79 KRTDAP L1CAM LAMB1 LAMP2 LAP3 LBP LCAT LCN2 LCP1 LDHA LDHB LGALS1 LGALSL LIFR LIMS1 LIPC LPL LRG1 LRP1 LTA4H LTF LUM LYSMD3 LYVE1 LYZ MAN1A1 MAN2A1 MAN2B1 MAN2B2 MAPK3 MAPRE3 MASP2 MB MBL2 MDH1 ME1 MET MFAP4 MGAM MINPP1 MMP19 MMP2 MMP8 MMRN1 MOGS MPI MPO MRC1 MSLN MSN MST1 MSTN MTPN MYCBP2 MYH2 MYH9 MYL1 MYL6 MYL9 MYLK MYOM2 N4BP1 NAGLU NAPG NAPSA NDRG2 NGEF NID1 NIN NIT1 NME2 NPC2 NPL NRG3 NRP1 NRP2 NT5C3A NUCB1 OAF OLA1 OLFM1 OR4K15 OVGP1 P4HA1 P4HB PADI4 PAFAH1B2 PARK7 PARVB PCDH12 PCDH20 PCNX3 PCSK9 PCYOX1 PDCD6 PDCD6IP PDE5A PDGFRA PDIA3 PDILT PEBP1 PEPD PF4 PFKM PFKP PFN1 PGAM1 PGAM2 PGD PGK1 PGK2 PGLS PGLYRP2 PGM1 PI16 PICALM PICK1 PIGA PIGR PIGT PKHD1L1 PKLR PKM PLA2G7 PLCB4 PLEK PLG PLOD1 PLTP PLXDC2 PLXNA4 PLXNB2 PM20D1 PMEL PNP POLR3B PON1 POSTN PPIA PPIB PPIC PPP1CA PPP2R3C PRDX1 PRDX2 PRDX5 PRDX6 PRKCQ PRKCSH PRMT5 PROC PROS1 PROZ PRPSAP1 PRSS1 PRSS23 PRSS3 PSAP PSMA1 PSMA2 PSMA3 PSMA4 PSMA6 PSMA7 PSMB1 PSMB2 PSMB3 PSMB4 PSMB5 PSMB6 PSMB7 PSMB8 PSMB9 PSMC5 PSMD6 PSME1 PTPN11 PTPN6 PTPRF PTPRG PTX3 PVALB PYGB PYGL PYGM QSOX1 RAB10 RAB11B RAB18 RAB1A RAB27B RAB5C RACK1 RAN RAP1B RASA3 RBP4 REG3A RGN RIDA RNASE4 RPL17 RPLP0 RPS14 RPS16 RPS3 RPS4Y1 RPS5 RPS9 RSU1 S100A9 SAA1 SAA2-SAA4 SAR1A SBSN SCGB1A1 SDHA SEC14L4 SELENBP1 SELENOP SELL SEMA4D SERPINA1 SERPINA10 SERPINA11 SERPINA3 SERPINA6 SERPINA7 SERPINB1 SERPINB2 SERPINC1 SERPIND1 SERPINE2 SERPINF1 SERPINF2 SERPING1 SGSH SH3BGRL SH3BGRL3 SHMT1 SHMT2 SI SIAE SIL1 SLC3A2 SLC4A1 SLPI SMPDL3A SOD1 SOD3 SORD SPARCL1 SPINT1 SPP2 SPPL2B SPTAN1 SUN5 SUSD5 TAGLN2 TALDO1 TBC1D15 TBC1D8 TBC1D9B TCN2 TEKT5 TFPI TFRC TGFBI THBS1 THBS4 TIMP3 TKT TLN1 TNC TNXB TPI1 TPM3 TREML1 TTF2 TTN TTR TUBA1C TUBA4A TUBB TUBB1 TUBB4B TXN TXNDC5 UBASH3B UBC UBE2L3 UBE2N UGP2 UMOD USP5 VASN VCAM1 VCL VCP VIL1 VNN1 VTN VWF WDCP WDR1 XDH XYLT2 YWHAB YWHAE YWHAG YWHAQ YWHAZ ZCWPW2 ZMYM1 ZNF770 ZYX
Column: 41398_2021_1689_MOESM6_ESM.xlsx-S8_Location_of_serum-Symbol
Caption: unique peptides in the cecum, and 848 proteins (4504 unique peptides) in serum (Tables **S1**)  Supplementary Table 1–8

Paper: PMC8572885
